Source: Rummagene, which extracts columns of genes from supplementary tables. Genes are given as human symbols even where the study used another organism, and not in the table's order.

Genes (44): ACTA2, AHSG, ANXA1, ANXA5, APC, APOH, AQP4, ARID5A, ASPRV1, CD2, CDC25C, CR2, DEK, EIF2AK2, EIF3E, EN1, EVX1, FN1, HIF1A, HSD3B1, HSPB7, ICOS, IDI1, IRF6, KITLG, MPZ, NCR3, NEUROG1, NPPB, PLA2G2E, PROC, PSMA2, RGS2, SEMA3C, SSBP1, SUCLG2, TACR1, TFRC, TLR4, TNF, TNFRSF4, TREML2, VDAC1, ZFPM1
Column: 41537_2018_44_MOESM2_ESM.docx-0-Official_Symbol
Caption: in the frontal pole interactome are involved in the pathophysiology of Sz (Supplementary Table **2**)  Supplementary Table 2

Genes (94): ACTA2, AHSG, ANXA1, ANXA5, APC, APOH, AQP4, AQP5, ARID5A, ASF1A, ASPRV1, BARX2, CALCRL, CD2, CDC25C, CDCA8, CR2, CSHL1, CXCL6, CYP11B1, DEK, DNAJC3, DPPA2, DPPA3, EDARADD, EDNRB, EIF2AK2, EIF3E, EN1, EPS8, EVX1, FCMR, FN1, FOXC1, GASK1B, GATA4, GBX2, GHRH, GP9, H1-8, HGFAC, HIF1A, HOXA10, HOXA3, HOXA9, HOXD13, HOXD4, HSD3B1, HSPB7, ICOS, IDI1, IFNAR1, IL36A, IL36RN, IRF6, ISG20, KITLG, KMT2A, ME1, MPZ, MSMO1, MTARC2, NCR3, NET1, NEUROG1, NIPSNAP2, NPC2, NPPB, PLA2G2E, PLAU, PRG2, PROC, PSMA2, RGS2, S1PR2, SAT1, SEMA3C, SMPD3, SOX17, SPARC, SPINT1, SSBP1, SUCLG2, TAB2, TACR1, TFRC, TLR4, TNF, TNFRSF4, TREML2, UCN, VDAC1, XRCC6, ZFPM1
Column: 41537_2018_44_MOESM1_ESM.docx-0-Official_Symbol
Caption: Our in silico analyses of known interactions between our Analysis Ready Genes in BA **1**  Supplementary Table 1

Paper: PMC5820249
